Paper: PMC10613225
Gene lists read by software from the paper's tables and supplementary files (Rummagene). Names were converted to human gene symbols, whatever the organism studied; row order is not kept.

Column: 41598_2023_Article_45741.nxml--Gene_name
Caption: Studio 2019 software was used for analysis. The libdock scores was showed in Table **3**  The results of molecular dockingPTGS2JUN1L1BTP53VEGFAIL6
Genes (40): PTGS2, CDK6, CTSB, JUN, NR3C1, ESR1, GSK3B, NOS2, MAPK8, SLC6A4, IL6, HSP90AA1, CD40LG, SOD1, PGR, FASN, MMP1, MMP2, IL1B, FGF2, SLC6A2, SLC6A3, MAOB, MAOA, VEGFA, ADRB2, ESR2, HTR3A, SELE, CAT, CDK1, PPARG, ACHE, DRD2, PLAU, MAPK1, MMP3, CDK4, AR, TP53

Column: 41598_2023_Article_45741.nxml--Target
Caption: Studio 2019 software was used for analysis. The libdock scores was showed in Table **3**  The results of molecular dockingPTGS2JUN1L1BTP53VEGFAIL6
Genes (5): JUN, IL6, TP53, VEGFA, PTGS2
